Paper: PMC3943464
Gene lists read by software from the paper's tables and supplementary files (Rummagene). Names were converted to human gene symbols, whatever the organism studied; row order is not kept.

Column: v1.xml-Table_3-Gene
Genes (10): NAT1, AFF3, PDE11A, DMD, STEAP3, MED15, RARG, BPTF, C17orf58, TBC1D22A

Column: v1.xml-Table_4-Gene
Genes (20): BPTF, NMUR2, CABP1, IAPP, CNOT10, MLEC, ZNF681, FANCM, MYEF2, C17orf58, AFF3, ACADS, PTCHD3, FKBP3, CCDC91, CMSS1, FILIP1L, UNC119B, LRRC37A3, PPM1D
